Paper: PMC8268225 (part 3 of 3)
Source: Rummagene, which extracts columns of genes from supplementary tables. Genes are given as human symbols even where the study used another organism, and not in the table's order.

Column: 13567_2021_972_MOESM7_ESM.xlsx-NP-Unnamed_3
Genes (379): ABCA1, ACKR1, ACKR2, ACKR3, ACKR4, ACVR1, ACVR1B, ACVR2A, ACVR2B, ACVRL1, ADCY7, ADCY8, ADGRG1, ADIPOR2, ADORA2B, ADRB2, AGTR2, ALOX5, AMFR, APCDD1, APLNR, APLP2, AQP6, ATP1A3, ATP6AP2, ATRN, BAMBI, BCAM, BEX3, BMPR1A, BMPR1B, BMPR2, BOC, C3AR1, C5AR1, CACHD1, CACNA1C, CANX, CAV1, CCR1, CCR10, CCR2, CCR3, CCR4, CCR5, CCR6, CCR7, CCR8, CCR9, CCRL2, CD151, CD180, CD19, CD1A, CD1B, CD247, CD36, CD3D, CD3G, CD4, CD40, CD44, CD47, CD48, CD5, CD53, CD63, CD72, CD74, CD82, CD9, CD93, CDH5, CELSR1, CFTR, CHRNA4, CLEC2B, CNTFR, CNTN1, CNTNAP1, COL13A1, COL17A1, CRLF1, CSF1R, CSF3R, CSPG4, CXCR1, CXCR2, CXCR3, CXCR4, CXCR5, DCC, DDR1, DDR2, DPP4, DRD4, DYSF, EGFR, ENG, EPHA1, EPHA2, EPHA3, EPHA4, EPHA6, EPHB1, EPHB2, EPHB3, EPHB4, EPHB6, ERAP1, ERBB2, ERBB3, ERBB4, ESAM, F11R, F2R, F2RL1, F3, FCER1A, FGFR1, FGFR2, FGFR3, FGFR4, FGFRL1, FLT1, FLT3, FLT4, FPR1, FPR2, FPR3, FSHR, FZD1, FZD10, FZD2, FZD4, FZD5, FZD6, FZD7, FZD8, FZD9, GCGR, GHR, GJB2, GLP2R, GP1BA, GP6, GPC1, GPC4, GPR162, GPR37, GPR75, GRIN2C, GRIN2D, GRM1, GRM5, GRM7, GUCY2C, HFE, HJV, HLA-F, HMMR, HRH1, HRH2, HRH3, HRH4, HTR1D, HTR2A, IFNGR1, IFNGR2, IFNLR1, IGF1R, IGF2R, IL10RA, IL12RB1, IL15RA, IL17RC, IL18R1, IL18RAP, IL1R1, IL1R2, IL1RAP, IL1RAPL1, IL21R, IL22RA1, IL23R, IL27RA, IL2RA, IL2RB, IL2RG, IL36R, IL4R, IL6R, IL6ST, IL7R, INSR, ITGA1, ITGA10, ITGA11, ITGA2, ITGA2B, ITGA3, ITGA4, ITGA5, ITGA6, ITGA7, ITGA8, ITGA9, ITGAL, ITGAM, ITGAV, ITGAX, ITGB1, ITGB2, ITGB3, ITGB4, ITGB5, ITGB6, ITGB7, ITGB8, KCNA3, KCND1, KCND2, KCNJ10, KCNJ15, KCNJ4, KCNQ1, KCNQ3, KCNQ5, KDR, KIR2DL1, KIR2DL3, KIR3DL1, KLRC1, KLRD1, KREMEN1, LDLR, LEPR, LGR4, LHCGR, LIFR, LILRB1, LILRB2, LINGO1, LPAR1, LPAR2, LPAR4, LRP1, LRP2, LRP4, LRP5, LRP6, LRP8, LSR, LTBR, LY96, LYVE1, MCAM, MET, MRC2, MST1R, MUSK, MYLK, MYLK2, NCR3, NCSTN, NEO1, NGFR, NOTCH1, NOTCH2, NPR1, NRP1, NRP2, NRXN1, NRXN2, NRXN3, NT5E, NTRK2, NTRK3, OCLN, OGFR, OLR1, OPRD1, OSMR, PDE1A, PDE1B, PDE1C, PDGFRA, PDGFRB, PECAM1, PGAP6, PGRMC1, PLA2R1, PLAUR, PLD2, PLGRKT, PLPP6, PLXNA1, PLXNA2, PLXNA3, PLXNA4, PLXNB2, PLXNC1, PLXND1, PRLHR, PRLR, PTCH1, PTGDR2, PTH1R, PTH2R, PTPRB, PTPRF, PTPRM, PTPRZ1, RAMP1, RAMP2, RET, RHBDL2, ROBO1, ROBO2, ROBO4, RPSA, RTN4R, RTN4RL1, RYK, S1PR1, S1PR3, SCARB1, SCN10A, SCN4A, SDC1, SDC2, SDC4, SELE, SELL, SELP, SIRPA, SLC40A1, SLC45A3, SORL1, SORT1, ST14, STRA6, TBXA2R, TEK, TFRC, TGFBR1, TGFBR3, THBD, TIE1, TLR1, TLR2, TLR4, TLR5, TLR7, TMPRSS6, TNFRSF10A, TNFRSF10B, TNFRSF10C, TNFRSF10D, TNFRSF11A, TNFRSF11B, TNFRSF13B, TNFRSF13C, TNFRSF17, TNFRSF19, TNFRSF1A, TNFRSF1B, TNFRSF21, TNFRSF4, TNFRSF8, TRAF3, TREM2, TRPC5, TSHR, TYRO3, TYROBP, UNC5A, VANGL1, VLDLR
